Paper: PMC4522272
Source: Rummagene, which extracts columns of genes from supplementary tables. Genes are given as human symbols even where the study used another organism, and not in the table's order.

Column: 10238_2014_Article_298.pdf-0-Gene
Genes (5): AKR1C3, CNN3, S100P, AKR1B1, MACC1

Column: 10238_2014_Article_298.pdf-2-Primer
Genes (9): AKR1B1, CNN3, S100P, AKR1C3, FGGY, MACC1, HBE1, TFF3, ACTB

Column: 10238_2014_Article_298.pdf-5-Marker
Genes (8): AKR1B1, CNN3, S100P, AKR1C3, HBE1, TFF3, FGGY, MACC1
